Paper: PMC8432593
Source: Rummagene, which extracts columns of genes from supplementary tables. Genes are given as human symbols even where the study used another organism, and not in the table's order.

Column: mmc2.xlsx-Sheet1-Gene
Caption: with a variety of clinical presentations, all with a genetically diagnosed rare monogenic etiology (**Table S1**)  Table S1. Genotypes of the probands in the training and test setsGenotypes of the 53 probands in the training set and 12 probands in the test set. Available online at the Journal website
Genes (62): DARS2, PROP1, EPB41, IGHMBP2, BCL11B, ZC4H2, LONP1, SCN8A, ASNS, DCHS1, CLTC, KCNQ2, DPYD, TFAP2B, PMPCA, PNPO, SMAD4, OPHN1, GPD1, KCNJ8, IFIH1, SMC1A, UBTF, SMARCA2, RAI1, ARID1B, KCNA1, SPTAN1, FBXO11, FOXP1, MTFMT, C19orf12, KCTD7, KMT2D, TG, TBL1XR1, MECOM, ACAT1, PRKAR1A, IGF1R, TAF1, PLCB4, KMT2A, PMP22, KIF11, FAR1, SLC39A14, ASXL1, GRIN2A, QRICH1, ATP1A3, TBX4, GRIN1, ACTG2, MKS1, FBXL4, EBF3, HIBCH, ADCY5, MEF2C, ASXL3, HNRNPU
